Gene lists read by software from the paper's tables and supplementary files (Rummagene). Names were converted to human gene symbols, whatever the organism studied; row order is not kept.

Genes (5): CD80, GAPDH, IL10, IL26, MRC1
Column: Table1.docx-0-RT-PCR_Gene

Paper: PMC11486762
